Paper: PMC11392829
Source: Rummagene, which extracts columns of genes from supplementary tables. Genes are given as human symbols even where the study used another organism, and not in the table's order.

Column: JCMM-28-e70085-s002.xlsx-T5_AML_signature-genes
Genes (191): FCGR2A LIN7A CCNB2 CD38 GPR141 RASGRP1 HMOX1 CLEC4A IER2 ZFP36 FCAR ANPEP CLU SORL1 GBP2 IGFBP2 KRT18 C3AR1 HBD S100A8 MME CEP15 CD99 TRIB2 LXN LITAF FGFR2 CPVL IFITM1 DUSP5 CHST15 SGPP1 BAALC ELANE ANXA3 IFI30 BASP1 TMEM71 CCL3 CENPW KLF12 TNFSF10 TOP2A ATP8B4 PTGS2 ANGPT1 MPO CD36 CDKN3 CCNA2 CD80 CDC20 CDKN1A FPR2 PTH2R TYROBP NPR3 RNASE2 LEF1 HCK NFKBIA FLT3 IL18RAP PF4 IL1A ITGAX TMEM176B CLEC4E MMP9 TSPAN13 RAD51AP1 DSG2 ADAM19 NUSAP1 TM4SF1 CYTIP CXCL8 GADD45B MARCKS IBSP SLPI TPSAB1 MYH10 IL1RAP FCN1 ADM TPX2 NKAIN2 NR4A2 PRG2 S100P FGR MYO1F CEBPA HBB BHLHE40 CHI3L1 MCM4 SAT1 TM6SF1 PLBD1 FCER1G SERPINE2 MMP25 CD24 BTG2 EVI2A PFAS KCNJ2 TMEM176A GAS7 MYB SPP1 FOS DENND3 MCUB CD177 SLC2A3 SGK1 CYTL1 MYC IL32 EPSTI1 C5AR1 ANXA5 DYSF AQP9 JUN PDE4B TRIB1 CYBB CA2 MS4A3 TFPI IL1B MKI67 PMAIP1 FPR1 ID2 OSCAR CD34 THBS1 ADGRE5 CDK1 RHOB CD48 LCN2 JCHAIN NAMPT GATM LY96 PLOD2 PROM1 MEST CD14 RGS2 DOCK10 TGFBI SLC40A1 RGS1 CCNA1 CCNB1 RASGRP3 CRIP1 OLFML2A CTSS WT1 PCED1B NFKBIZ IFITM2 MYCT1 HBEGF CTSG CYP1B1 CFD CXCR4 PLXNC1 MAMDC2 PROK2 CA1 LAPTM4B FNBP1L KIT NAP1L3 FGL2 IL1R2 AHNAK FBP1 CCL3L1 HPGDS DUSP1

Column: JCMM-28-e70085-s002.xlsx-T6_Drug_enrichment-URL_http_www_dgidb_org; JCMM-28-e70085-s002.xlsx-T6_Drug_enrichment-Unnamed_1; JCMM-28-e70085-s002.xlsx-T6_Drug_enrichment-Unnamed_3
Genes (31): MYB PMAIP1 TOP2A IL1A ANPEP CDKN1A IL1B MMP9 MYC HMOX1 JUN SPP1 CXCR4 FCGR2A AQP9 S100A8 WT1 CD34 DUSP1 FOS CYP1B1 CXCL8 FGFR2 HCK PTGS2 CD80 FGR IL1R2 FLT3 HBB KIT

Column: JCMM-28-e70085-s002.xlsx-T6_Drug_enrichment-Unnamed_17
Genes (47): ITK TUBD1 MAP2K2 FLT4 TOP2A ATOX1 FLT1 PARP2 PPAT MAP3K2 TUBG1 LYN DDR1 TUBE1 JUN ABL1 A2M TUBB CDK2 CSF1R PARP1 HCK NTRK1 TUBA1A DDR2 ATIC TF KDR FGF1 HPRT1 BTK PDGFRB TOP2B AKR1C3 FGFR3 DHFR TYMS RAC1 MPG SH2B3 CAMK2G KIT BCR PARP3 MAP2K1 PDGFRA SRC

Column: JCMM-28-e70085-s002.xlsx-T8_Past_AML_Study_Parameters-SYMBOL
Genes (41): ITGAX SOCS1 TNS3 TMC5 CD247 STOX1 FRYL SLC2A5 SLC25A21 DNTT TM4SF1 MAGOH SPATS2L STAB1 LGALS1 TUBA4A TET3 TMEM200A BATF CXCR6 SDHA KLF9 MX1 HBG1 GYPA ACKR3 ADGRG1 AKR1C2 PTP4A3 S100A4 ENPP4 H1-0 CAP1 SUCLG1 CLEC11A SELE MDH2 CRIP1 AIF1L IFITM3 FAM124B

Column: JCMM-28-e70085-s002.xlsx-T10_AML_solasonine-Solasonine_DEGs_Results
Genes (1806): ANKRD34B CDH24 IL1RAP TBC1D25 LSS HHLA2 GCNA RENBP CHST7 KIF26A SOWAHC C21orf58 MCEMP1 SOBP PCYOX1L FOXF2 LAMP1 MOAP1 NR4A2 GPR135 C5 NFKB1 LRRC56 FLCN RABGEF1 ERFL TGM2 CHIC2 IRX3 DENND2C AHR IP6K1 PRKCQ B3GNT7 BTG1 MTSS1 KATNAL1 NAIP PAWR MAST2 H2AC25 PLPPR3 RICTOR CARD19 SGCB RAPH1 LRRC57 MPEG1 SDS ADAMTS15 PHACTR2 GNG12 DDIT3 PCDHGC3 H2AB1 TNXB IFIT3 TFE3 SECISBP2L JUP CNOT12 SLC43A2 MTHFR TIMP2 CYB5R3 RELB TUBA1A TXNIP ST6GAL1 RBM24 LBH SLC33A2 HTR7 LZTS3 PXK L3MBTL3 SMC1B NFE2L1 SPSB1 RAB1A NPAS4 CLIP1 CMTM6 ADAM9 P2RY2 AIFM2 OAS2 RND3 SGTB MLLT11 ZNF556 RC3H1 YPEL3 SLAMF7 MTARC1 ANXA1 HMX2 CBX8 MVD CACFD1 PLP2 SKP2 EME1 GDF15 PITPNM2 CLIP2 PDGFC ARL4A DEDD2 NUDT11 H2BC4 RB1CC1 LDLR RCAN1 RGS13 LIG4 MOV10 THNSL1 PARS2 PLEKHM2 SPTAN1 TRPS1 FBXO43 ELOVL4 CD63 ADAM17 ACER3 CNFN KLLN CSF2RA UAP1L1 RIMBP3 RCN3 LAMP5 LMX1B GDI1 SAMD9 STON1 SAT1 ZNF513 S100A11 TAPT1 RAP1B TUBB3 OXSR1 PARP14 GPNMB FAM151B HEPHL1 FDPS DPYSL2 PLIN4 UNC5B PHF1 KCTD15 SPIB CTSD TNFRSF10D LIMS2 ZSWIM8 EHD2 SLC26A11 STARD13 TRIM36 PIM1 IL4R WNT6 REM2 ANKRD10 CTSK USP18 PICALM SQLE NLRX1 HAPSTR1 NCOA3 MLC1 ADGRA3 SLC40A1 ALDH18A1 STX12 PRDM13 KDM7A FAM117A KAT14 CPNE7 ARHGAP30 ZBTB12 S100A4 GOLGA8O NKD2 LILRB3 WDR13 ATP6V0D2 FAM114A1 BICC1 ATG14 SULF2 RIT1 GPR132 CCNG2 APBB3 KCTD5 SNAPC2 EVC ARID3B HS3ST3B1 INAVA ANXA5 ARL6IP1 FAM177A1 CBFA2T3 GMFB NOG ARL8B LPAR5 GADD45B PPTC7 GARRE1 SERTAD1 EHBP1L1 POMGNT2 H2BC12 DAPK1 POU2F2 MICAL2 ALDH5A1 CCDC28A H2AC6 ALOX5 SLC6A11 TLR6 RASGRF1 PLEKHB2 RNF217 EPHB3 MAP3K10 CD300LB CES3 HIVEP1 NECTIN1 CD109 RAB29 TNPO1 RRS1 GPC4 MXD1 RGS2 SCG2 SLC35D2 C22orf23 CACNA2D4 CYTIP OTUD1 EVI2A NLGN3 BDH1 ARC SCLY YWHAZ NFKBIA DUSP16 OSGIN1 DOC2A MCOLN3 KCNE1 TYMP DNAJC3 ADPRHL1 APOE NR4A3 EMP1 NEIL3 TICAM2 MTUS1 PTPN14 SLC31A2 IFIH1 DENND5A CD83 PTPN21 SLC38A2 SEPTIN3 FAHD2A PRR3 AFF2 BCL9L RASA4B ATP23 APOC1 KLHL18 PPP3CC XYLB GOLIM4 CYP1B1 MEIOB EFCAB12 ELOVL3 ESYT2 CCL4L2 IRF9 KLC1 PLEKHO1 USP53 FMNL1 SYNPO2L HSPB7 TBC1D23 NPTX1 CCDC93 H2BC8 MYO18A SHISA2 LY96 MAFF UBTD2 CDKN2D CTSA DEPTOR IFITM10 DUSP14 ATP6V0D1 NES FAM50A SERPINB2 NGEF NLRP12 HEMK1 EP300 DDX60L BTG2 RELL1 CAP2 PLAUR POMP ARHGEF10 EXOSC5 FLRT1 FBXW8 ADAMTS17 EAF2 ARID5A TIMP3 CD276 B3GNT5 PAQR5 ZNF248 EPB41L1 BCL10 BCL2L11 MGAT4B TES ADORA2A CD44 MIDN PPP1R15A HES1 SMURF1 ABCA1 CD209 NRBF2 KICS2 CARNMT1 MGST3 ALPK3 GUCA1B OPLAH PDGFB RNF11 KLF11 IL27RA SOX12 OSGEPL1 PIM3 SGPP1 S100A6 RARA PRDM1 HBEGF CCR2 IFI30 IGF2R TET1 MYBBP1A FCAR OSTM1 INO80D KLHL24 SHISA4 E2F7 CREBRF NR1D2 CDKN1A UBE2B SLC45A3 PTPRC OSBPL5 PLEK FCHO2 SIX5 ACBD3 ATP2B1 IL2RB SCIN DEPP1 C1orf198 ABL2 GNAQ MLYCD PTGER4 ADCY6 IER3 ARMCX3 NMB CDPF1 ATP8B3 LSMEM1 EEF2KMT HPCAL1 FBXO32 SYT11 FOXI1 NLRP1 HOXA13 PDLIM4 CXCR3 KIAA1614 SLITRK5 RIOK3 PTK6 OR2W3 DRAM1 CD53 MANSC1 NEURL1B SUN1 ANKRD13B CCL3 OSR2 LGALS1 ANXA2R MAP1B AGRN CHST2 PLAU SLC9A1 APOL2 ULBP1 MLNR SIRT1 TRIM72 SNX15 CFAP70 KPNA4 H2AC8 NFAT5 OAS1 STX3 TUBB2A GLIPR1 GPR84 BRI3 RUBCNL TANK PRR16 KLF4 TMEM170A CIMAP1C CTNNA1 BCKDHB MARCO KLRG2 SPNS3 CD9 MELTF CSGALNACT2 WHRN PLEKHH3 DHODH TOR1AIP2 OSM H4C14 SMIM29 ZNF776 CYTH2 GNA13 TMEM65 DUSP10 CD99 ILRUN TNFRSF12A IL6ST FRMD8 KCNA3 RARG RIN2 SLC25A24 WDR3 CCL20 RAVER2 SDCBP AQP1 DLG3 ETS2 ZRANB1 SLC39A13 SLC12A8 GNLY TTYH3 MAP3K7CL BSDC1 LDHD LY6G6C HAVCR2 PTPN22 CYSTM1 CERT1 FAM216B GABARAP SNN NXF1 ATP1B3 F2RL3 H3C14 DDIT4 HSH2D TBC1D17 LILRA6 LIMS1 ZBTB34 CLIC1 RESF1 CYB5R5 PLEKHF1 ARHGAP18 PPP2R5B PLA2G15 CCDC85A RUFY4 MMP9 RBM48 VPS26C PDE8A SMPD1 THEM6 STARD9 ETS1 RBMS1 HECA ANXA8 TM4SF19 PIP4P1 TMEM151A RGPD5 TNFRSF6B CTSG TOR4A MIS18A PRMT6 BCL2A1 ATP7A RSAD1 KMT5B FOXF1 PLXDC2 TENT5C JUN PLEKHO2 NTSR1 CTNS RNF19A TIMP1 EIF1B CELF1 TNFAIP3 GEMIN5 BTBD19 PPARD TMEM87B FERMT3 RGS18 MOB3C PI4K2A LRRFIP2 C20orf96 TSC22D3 MS4A6A IL1B FXYD5 NTN1 SIGLEC1 KIFC3 PLA2G4C TSPOAP1 CAPG RNF13 TPD52L2 NCF1 PALD1 LACC1 TGIF2-RAB5IF WDR44 SPAG9 KLF13 KCNJ2 RNF149 TEX22 RBM47 OTX1 PRRT3 SWT1 TMEM177 FBXL3 HAAO CCDC186 MAP1LC3A ANKS6 VEGFC VWA7 DUSP8 PEAK1 TEX15 STAG2 IMPACT NFE2L2 OPTN SLC35E4 SLC38A7 PNRC1 ATP6V1E1 YPEL5 ADAM10 PANX2 MINDY2 MYO1E COG8 RAPGEF1 RAB3IL1 TFAP2C S100A9 TIAM2 VPS37B PSEN1 C11orf96 SLC27A4 LATS2 IQGAP1 MRNIP SAMD8 SLFN5 ZFAND6 TRAF1 MTMR11 FRA10AC1 MAPK8IP1 CD151 MAPK8IP3 WASHC4 KBTBD11 GRINA GPD1L ZNFX1 PLD4 NAPA ARID5B TXNRD3 CRLF2 SACK1D MVK SLC37A4 D2HGDH SIX3 PAG1 AKIRIN2 ARRDC4 KDSR KIF1B SERINC1 MAP3K8 JADE2 CNST ENPP2 MYO1G FILIP1L GUCY1A2 CEMIP2 MMACHC NDST3 UBE2R2 MNT NPHS1 DNAJB2 PALB2 TLR7 PSAP HIP1 MT2A CCL24 ATOSB MAFB SLAIN1 TBC1D9 MOB1B CNTF SASH1 USP2 SH3BP2 CLK1 MAP7D1 PHLDA3 DSTN TRAM2 KLHL30 ATP6AP2 NYNRIN C1orf21 RAB9B ST20-MTHFS TNFAIP2 SLC6A8 MNDA PLAC8 NQO1 SLC17A7 RRAS ISG15 SLAMF8 COL7A1 CD55 NFIL3 HERPUD1 CYTH1 STX4 KLHL28 CORO1C MFSD2A BMF SDC4 METRNL ITSN2 PM20D2 RASGEF1B TBC1D2 ELANE NCKAP5L BLOC1S2 MICALL1 RRAGC IFI35 CSPG4 BHLHE40 IPMK VASN FEM1C BNIP3L RNF207 KLF8 IFIT2 DDX60 KLHL6 FABP4 INA ACVR1 IER5L JOSD1 SNX25 SAMTOR JCAD TLR4 RNF130 NLRC3 SERTAD2 DUSP2 PDGFA RNASE2 SLC30A1 NFKBIE EGR1 SLC25A25 CDC42EP3 HPDL FADS3 KAZALD1 UBASH3B BAG3 DLX3 FAM53C DDAH2 PRXL2C F2R TMEM86A RUSC2 CALHM3 DGKH CCDC9 PXDC1 FNIP1 ZBTB21 LMNA CDK6 IFIT5 NPC1 SFXN2 GATA6 SH3GLB1 STX5 BIK YOD1 GOLT1B C1orf115 ICAM1 ITGAM HMGCS1 CDCP1 EGR2 MARCHF8 MYZAP ATP6AP1 CYBB SLC25A51 MYOF HS1BP3 ARF6 HSD3B7 DIRAS1 PHACTR1 ABHD14B PCDHGB7 EIF2AK2 ANPEP UBR4 BCL6 OPRL1 RCSD1 POU4F1 ADAT3 JUND SYF2 NDRG1 LOXL4 TRIM38 DKK2 IL33 GAS1 EHMT2 HSPA1B GOLGA8Q HEXB ANXA2 ASIC1 RNF19B SPNS2 TMED5 HCAR2 RHOB POU4F2 XIAP GRK7 DNASE2 FAM181B ERLIN1 MAFG SLC12A6 ACSL1 HLA-DRA F13A1 ATOSA PLA2G7 AP1S2 MAP1LC3B BCAR1 KREMEN1 SHB FNIP2 TREM1 VEGFA YPEL2 DSC3 IL4I1 CACNA1A PARP9 LRRC8A PLEC L1CAM ANKRD46 ATP6V0A1 NR1D1 UBALD2 MAP4K3 ASB13 NRAS BCL11A TMEM229B FOSB TICAM1 KLF2 SH2B3 CCL5 FGR TPST2 MRPS6 RPA4 WBP2 MPC1 TERT TWSG1 ATP6V1C1 SC5D TGFBR1 ANXA8L1 OAS3 RECQL HCN2 MCOLN1 DYNLT4 NLE1 S100A10 RAB43 S100P WIPI1 ARHGAP42 ZBTB10 KDM6B MET SEMA3D ANKLE1 CMTM3 STK10 RASSF8 GTPBP2 WDR26 ANKRD63 XYLT2 MMP15 MSRB3 CAPN2 CAB39L WHAMM CREB5 ALDH1B1 EIF4EBP3 IPCEF1 PTPN6 PPARG KAT2A ZNF436 RNF213 GBP2 TNFRSF10B KLF10 PHACTR4 CCL4 LRP12 ZCCHC14 WDR45 SNX8 ZFYVE16 MT1E SMAD3 CSTB OSER1 GPC3 ABHD4 SCML1 KCNE5 UGCG CD14 EBF3 POLR3B AIDA YWHAH RUBCN PYCR3 PRTN3 IL1RN TMPRSS9 NR4A1 STK40 DAAM1 GIMAP8 MAFK ZMYM3 CIDEB H2BC21 FBXO31 DUSP3 UBC ZFYVE1 DYNC1H1 FGL2 LPAR1 RIGI INHBE CRY1 YY2 MMGT1 STARD4 MAFA GABARAPL2 NRARP CDC42BPB CD5 NIBAN2 EGLN2 SNAI1 IRX5 SCAI LRP5 RHOQ STK38L FGD2 NIPA1 CDCA7 DHCR7 GCM1 YTHDF3 GPT2 SLC2A3 BIRC3 PLB1 UNG ACKR4 DOCK11 CCL2 ZNF655 SAMD9L PLXNA3 H2AC13 GARIN4 SHFL INF2 HEG1 CLN8 NUPR1 DCP1A GNPDA1 GFI1 PDCD10 WDR81 LYSET CAST CFP SNX9 TRIM8 CSF1 P2RX4 SAMD10 AIG1 MROH1 TGFB2 DPY19L2 GPR183 SPMIP1 PPP1R35 SACK1G KLF12 OVGP1 ENGASE ACADSB C5AR1 BACH1 KCTD10 SH3PXD2B KBTBD8 CD36 PODXL AFF4 CDA RHPN1 WDR47 MAP4K4 LHFPL2 PGM1 AHNAK2 MCOLN2 XIRP1 CYP51A1 ERRFI1 KLF7 NAMPT EPSTI1 ITGB7 RCCD1 NINJ1 PCMT1 HOXA6 NAB2 SPNS1 MRPS2 NEURL1 PHLDB1 RUSF1 ANKRD35 FBXO4 CCNO ATP6V1F CALM1 SLC6A6 PARP12 DDI2 CCDC88A AGFG2 ASAH1 ELOVL1 VAT1 IFI6 A2M JAZF1 MAP3K2 HIPK3 GVQW3 LENG9 ADAT2 STXBP5 TRIM58 RASA4 NEDD9 RNF145 ATP8B2 CNR1 PRMT2IP TESK1 CHMP2B SFT2D2 SATB1 GCLC PECAM1 LPXN PKIG TESMIN ATP6V1D TTPA HR SLC2A6 MARS2 SOD2 XAF1 OGA NCOR2 ITCH NFKB2 SP100 COL12A1 SERPINI1 PDE3A CHCHD4 SPP1 WNT2B CDK17 ALX4 RADX RAB8B ATP6V1C2 DLGAP4 DTD2 SESN3 CLDN12 FOXD3 ZNF703 PDCD1 GPR27 FHDC1 HMOX1 ZNF592 CD84 PRDM10 NPC2 SRD5A1 THBS4 FUT7 ITGA6 IL10RA SESN2 KIF21B TNS3 CLTCL1 SFT2D3 ITGAX HSPA8 KCNN4 IQCN TNFAIP1 RIN3 FAM216A PPM1K KMT2C DES DUSP4 GAL3ST2 ZSWIM4 FAM131A NEU1 LIPG FCMR ZC3H11A MUC19 TP53INP1 SLC7A11 SH3BGRL3 FYB1 FSD1L IRGQ AQP8 SOCS1 PHLDA1 B4GALT1 CAT CELF6 SNX16 MPO KLF3 BCL3 PTCRA FTH1 TRIM66 DENND4C GPR68 GOLGA7B AXL HEXIM1 PHLDA2 BARX1 UBE2F CRLF3 RAB11FIP1 DNAJB9 SLC5A3 NRBP1 ABCD2 SPATA2L LPIN1 ZNF485 ACAD11 PTGS2 NECTIN2 SLC25A10 RGS1 ASAP1 GLMP EGR3 STARD8 HVCN1 LAMTOR3 H2AC19 FNDC3B IRAK1BP1 SH3BP5 TMEM184B NIBAN1 RAMACL DLX2 DBP TMEM158 WSB1 EIF5A2 HSPB1 FAM117B WASL ZNF239 GPIHBP1 CARD6 NRP1 DUSP18 RHOC CLIC4 FAM162A TUFT1 SLC15A3 NFKBID ANKRD28 MITF INSIG1 MDGA1 UPP1 MYC ADM2 FURIN ATF3 GPR63 ANTXR2 MYO1C ZBTB43 RAB20 CELSR3 KRTAP5-1 SHC4 RIMBP3B SHISA7 TMSB10 LIMD2 SORT1 TIPE3 RAP2B TLR8 NCAM2 HMCN1 USP51 GAPT PHF24 REC8 RHBDF1 LRRC25 AZU1 MGAT1 MBLAC2 KRAS TUT7 ZNF692 N4BP2 ZMAT1 ABCB1 TRIM45 ADAMTS5 ARHGEF17 FTL CALU SPRY2 PTCD2 TRIM25 GAS7 RASGEF1A ITGA5 ADAMTS8 RAB33A EMP3 MAP2K3 ANKRD12 STX2 OTUD5 FARSA KYNU ATP6V1H RIPK2 TP53INP2 IFIT1 PNPLA8 CTTNBP2NL STRN3 PELI1 RHOU TTL AP5Z1 LPAR3 ST3GAL1 RPS6KA2 NFKBIZ SSH1 PER1 SGK1 PITPNC1 PODXL2 PTPRO TACC2 RNF185 ADGRE2 LRATD2 LRP3 MRPL17 ALAS1 ZNF512B N4BP3 RABGAP1L MRM1 MALT1 HIC2 MAF NT5E DLX1 CD1D VAT1L TNFSF15 TP53BP2 SYN3 GABARAPL1 NPIPA7 WASHC2A FERMT1 SLC11A2 WASHC2C ACVR1C LRRC34 ITGB5 POLR1G CCDC85B CYP27A1 FAM20C IGFBP2 IRS1 NDST1 TNFAIP6 OSBPL11 CCDC3 SLC17A5 LGALS3 CPEB4 SNX30 SMAD7 MMP14 HSPA4L RAB7B PPP1R14C GLS ZNF335 UNC5C MCUB GOLGA8N SLC15A2 KBTBD7 MX2 LILRB4 SLCO4C1 SLC37A2 ATP9A TGM5 RTL5 NFATC1 ADORA2B PAQR8 LIF GOLGA6L4 FAM229A MIF4GD GLTP IBA57 LOC102723475 ZFAND5 PMS1 HOXB13 VIM LRRC3B CHD2 NPIPB13 MDM2 RRN3 MEX3A CEBPB LITAF PHETA1 MYOZ1 LRP10 IGFBP3 ZNF366 GABRR2 SEMA6B PCSK6 OCSTAMP ULBP2 LONRF3 H1-2 CDC42EP4 LACTB RAB18 NKG7 RAP2C METAP1D DOK2 SLC38A1 SERPINE1 NPTN POLR3G PANX1 RHOA DIS3L EGR4 PGM2L1 ACOT9 UTP14C PTGS1 RGCC DNPH1 DSC2 GEM APOBR MS4A3 PSRC1 ABCG2 FMNL2 HABP4 RAB44 HDAC5 AKAP12 AVPI1 CFL2 TUB MRAS PIK3IP1 SMIM13 EMB KLF6 IRF7 SIPA1L2 CCL3L1 TOM1 CCN3 C2CD4A SPTBN5 DAB2 GCOM1 TLE3 ARID3A P2RY8 FOXO1 SKIL TET2 POLR1B MYO6 PLIN2 H2BC26 SGSH RGMA EBI3 PANK3 RALA RFX1 MYPOP ELL2 CPEB2 SGMS2 COQ10B TIMP4 IL3RA TBXA2R LYN PKDREJ CCN2 BEST4 DAGLA ATP6V0C MCIDAS HELZ2 PLEKHM1 LFNG FOXO4 ZC4H2 SPTBN1 FLT1 SOX1 STX11 SYNJ2 PLPP1 SH2D3C WSB2 HIPK2 TMEM127 ULK1 TLR1 HCAR3 CYTH3 GPR75 HCK EPHB4 TSC22D2 CTSL EVPL RASA3 GEMIN4 SPMAP2 PDPN ZDHHC23 SIRT2 ZMIZ1 MAP2K1 PTPRN2 PGBD5 ALG10 TNF C3AR1 DRP2 SQSTM1 C14orf132 RNASE3 CRK PATZ1 TAS1R3 ZNF850 KCNK10 OR5AS1 NHSL3 HMGCR FBLL1 SORCS2 TFAP4 TNFSF9 WNT7B SRC KCNQ5 RGPD2 CYP19A1 MMP1 CYLD ARHGAP10 AHNAK MEIOC CIC OASL CD68 SEPTIN5 TIPARP STAR PHKA1 ABHD10 ZNF658 SLC31A1 ECM1 TRPM4 HIVEP2 ANKRD16 IRAK2 FMNL3 JARID2 TYSND1 EMC3 CAD TRAF6 MSMO1 ESYT1 HLTF AGPAT4 IL21R P2RX7 KCNK5 KLHL23 CRIP2 NUDT7 ST6GALNAC6 MIER2 MEF2A ITGA2 TMBIM1 PDP1 HRH1 SEC14L1 ZFP36L1 CLCN6 MMP2 KLF9 HSPA6 UCN2 NOL4L DNMBP ZC3H12C C3orf62 NUAK2 MYB PEA15 MSC CDC42SE1 RPP25L ATP10A ZNF267 CLDND1 CD40 APEX1 PIK3R5 ACCS GATM BRAF CRIP1 ROS1 ARRDC2 AMER1 PAN3 CD52 ARL8A VENTX LIAT1 H4C9 TIMD4 LPL NTAN1 GPR18 UST RGPD1 TPST1 SLC22A31 POR PPP1R18 MVP LRRC20 CXCR2 ZSWIM6 SGPP2 ZNF362 APBA1 DYSF CAMKK1 DCPS PIP5K1B FNDC7 CSRNP1 CAVIN1 ZNF697 NKIRAS1 CSRNP2 MAN1A1 MAML2 TTLL12 MED13L WARS1 TMED7-TICAM2 CCNA1 HUS1 PNKD CTSB PLCD3 NADK2 MCTP1 TESK2 GAS2L3 CTSS KCTD7 ARHGEF3 DCAF4L1 ARHGAP31 SELENOS ITPRIPL2 COA1 SNTA1 C2CD4C IER5 CEP290 FCER1G CALHM2 CDKN1C IDI1 ARMCX1 PLK3 BBC3 EIF1 HSD17B8 SDK1 RLF SHISA3 EZR FERMT2 CXCL8 TRIB2 GP1BB PTX3 THEMIS2 TLCD3B CDS1 ADGRE5 SLC46A1 DTX4 IRF2BPL FRRS1 AMDHD2 MMP19 SPPL2A P2RX1 RIBC2 HIGD2AP2 ZNF572 FKBP15 DIPK1B MTMR10 ID1 RTN4 TMT1A SLC3A2 PDK4 HBP1 RAB33B HES6 UBAP1 MFSD6 TRPV2 DYNLT3 ZBED6 RASD2 XYLT1 SCX UBE2H SLC4A2 PIGM PLBD2 RRAGD PTPRE ZNF385A ARHGEF10L RAB27B CAPN6 EPG5 RNF122 EEF2K MVB12B TBC1D9B EVI2B CCDC92 FOXO3 PTGER1 LURAP1L CCDC116 ABCB4 TAF13 CD180 NFKBIB BIVM GAS2L1 TLNRD1 SLC7A7 MSL3B RALGAPA2 OSBPL8 ITGAV
